Paper: PMC8714941 (part 1 of 5)
Gene lists read by software from the paper's tables and supplementary files (Rummagene). Names were converted to human gene symbols, whatever the organism studied; row order is not kept.

Column: mmc5.xlsx-S8A-Gene_symbol
Caption: related to immune and inflammatory responses in the second (T1E3 and T1E4) (Figure 5A; **Table S8**)  Table S8. Information on genes significantly differentially expressed between T1 expression subtypes and functional categories enriched in these subtypes, related to Figure 5
Genes (1907): AAAS, AADAT, AAMP, ABAT, ABCA10, ABCA13, ABCA3, ABCA9, ABCB6, ABCC3, ABCC4, ABCC5, ABCD2, ABCG1, ABHD17B, ABHD17C, ABHD4, ABI3BP, ABL1, ABL2, ABLIM1, ACAA2, ACAP1, ACAT1, ACIN1, ACO2, ACOT11, ACSBG1, ACSL4, ACTG1, ACVR1B, ACY1, ADAM10, ADAM19, ADAMTS6, ADAP2, ADARB1, ADCY9, ADGRF4, ADGRG1, ADH1A, ADH1B, ADH1C, ADIPOR1, ADNP2, ADPRH, ADSL, ADTRP, AGAP3, AGMO, AGO4, AGT, AGTPBP1, AIF1, AIF1L, AIG1, AJUBA, AK7, AKAP11, AKAP5, AKAP8, AKAP8L, AKIRIN2, AKT1S1, AKT3, ALDH1A1, ALDH1L2, ALDOA, ALOX5AP, ANAPC16, ANK2, ANKRD13A, ANKRD13D, ANKRD36B, ANKRD44, ANKS1B, ANKZF1, ANP32A, ANPEP, ANXA10, ANXA3, ANXA5, ANXA6, AOAH, AP1G2, AP1M1, AP1M2, AP1S2, AP2M1, AP3M1, AP5M1, APBB1IP, APEX1, APOBEC3B, APOE, APOL6, APRT, AQP3, AQP9, ARAP2, ARAP3, ARG2, ARHGAP1, ARHGAP15, ARHGAP25, ARHGAP28, ARHGAP29, ARHGAP30, ARHGEF10L, ARHGEF18, ARHGEF19, ARHGEF26, ARHGEF28, ARHGEF38, ARID1B, ARID2, ARID5A, ARMC10, ARMCX5, ARMCX6, ARPC2, ARRB1, ARRB2, AS3MT, ASAP1, ASAP2, ASB1, ASB13, ASB8, ASCC1, ASRGL1, ATE1, ATF3, ATF6B, ATF7, ATG4D, ATOH8, ATP2B4, ATP5F1A, ATP5F1B, ATP5F1D, ATP5MC3, ATP5PB, ATP8B1, ATP8B2, ATP8B4, ATXN10, ATXN7L1, AVPI1, AZI2, B2M, B4GALT6, BAG2, BAHD1, BBIP1, BBOF1, BCAM, BCAP31, BCAS1, BCDIN3D, BCKDHB, BCL10, BCL2A1, BCL2L1, BCL2L10, BCL2L13, BCS1L, BDKRB2, BEND7, BFSP1, BHLHE22, BHLHE41, BICC1, BIN1, BIN2, BIRC3, BLCAP, BLOC1S2, BLTP3B, BMAL2, BMP2K, BMP7, BMPR1A, BMS1, BNIP2, BNIP3L, BRAP, BRD1, BSPRY, BTBD1, BTBD10, BTBD16, BTBD2, BTBD7, BTC, BTF3, BTG2, BTK, BTLA, BTN2A2, BTN3A1, BTN3A3, BTRC, C1QA, C1QB, C1QC, C1R, C1S, C2, C3AR1, C5, CA12, CA9, CAB39L, CACNA1H, CACNA2D1, CAMK1, CAMK4, CAPN1, CAPN14, CAPNS1, CAPNS2, CAPZB, CARD11, CARD16, CARD8, CARM1, CAST, CATSPER2, CBR4, CCDC160, CCDC50, CCDC66, CCL13, CCL18, CCL2, CCL4, CCL5, CCL8, CCNB1IP1, CCND1, CCNDBP1, CCNE2, CCR4, CD14, CD163, CD180, CD2, CD226, CD274, CD37, CD38, CD3E, CD3G, CD44, CD48, CD52, CD53, CD58, CD74, CD80, CD83, CD84, CD86, CD9, CD99, CDC50B, CDH8, CDK2AP1, CDK5RAP2, CDK7, CDKL1, CDKN3, CDON, CDYL, CECR2, CELF2, CENPA, CEP112, CEP128, CEP41, CEP78, CERT1, CES2, CFAP91, CFB, CFHR3, CGAS, CGNL1, CHI3L1, CHKA, CHP1, CHST11, CHST15, CHTF8, CIB1, CIITA, CIRBP, CLASRP, CLCA4, CLCN3, CLDN16, CLDN3, CLDN8, CLEC4E, CLEC7A, CLIC4, CLK3, CLMN, CLU, CMIP, CMKLR1, CMPK2, CNKSR1, CNKSR3, CNN2, CNN3, CNOT1, CNOT12, CNOT4, CNP, CNPPD1, CNTLN, COL14A1, COL15A1, COL4A4, COMMD6, COPG2, COPS2, COPS7A, COX15, COX4I1, COX5A, CPA3, CPM, CPNE8, CPPED1, CPVL, CR1, CRABP2, CRAMP1, CRAT, CRCP, CREB1, CREM, CRISPLD1, CRKL, CRTAC1, CS, CSDE1, CSF1, CSF2RA, CSF2RB, CSNK1A1, CSNK1E, CST7, CTLA4, CTNNAL1, CTNND2, CTSE, CTSH, CTSK, CTSL, CTTNBP2, CUL9, CUX1, CX3CL1, CXCL1, CXCL10, CXCL11, CXCL13, CXCL16, CXCL2, CXCL5, CXCL8, CXCL9, CXCR4, CXCR6, CYB5B, CYB5R1, CYB5R5, CYBB, CYLD, CYP20A1, CYP2J2, CYP3A4, CYP3A5, CYP4F11, CYP4F12, CYP4F22, CYRIA, CYTH4, CYTIP, DAB2, DACH2, DARS1, DAZAP2, DCAF15, DCLK2, DCTN2, DCUN1D4, DDA1, DDR1, DDX19B, DDX47, DDX54, DDX60, DDX60L, DEFB113, DEGS1, DELE1, DENND1A, DENND2A, DENND2D, DENND4A, DENND5A, DENND5B, DFFA, DGCR2, DGKA, DGKH, DHPS, DHRS2, DIS3, DIS3L2, DLST, DNAH14, DNAJA4, DNAJB9, DNM2, DNMBP, DOCK1, DOCK10, DOCK11, DOCK2, DOCK4, DOCK6, DOCK9, DONSON, DPP3, DPP8, DPY19L2, DQX1, DSEL, DTWD2, DTX3L, DUOX1, DUOXA1, DUS2, DUSP2, DUSP6, DYNC1LI1, DYNC2I2, DYNLT2B, DYSF, E2F1, E2F4, EAF2, EBPL, EDARADD, EDNRB, EEF1A1, EEF1D, EEF2, EEIG1, EFNA5, EFNB1, EFNB2, EFS, EGR1, EHD3, EIF2A, EIF2AK2, EIF2B5, EIF2D, EIF2S3, EIF3D, EIF3E, EIF3F, EIF3G, EIF3H, EIF3I, EIF3K, EIF3L, EIF3M, EIF4B, EIF4EBP2, EIF4G2, EIF6, ELAPOR2, ELAVL1, ELAVL2, ELF1, ELF4, ELMO3, ELOA, ELOF1, ELOVL5, ELOVL7, ELP2, EMCN, EMILIN2, EML2, EML5, EMP3, ENTPD1, ENTPD3, ENTREP2, EOGT, EPB41L3, EPDR1, EPHB6, EPHX2, EPHX3, EPPK1, EPS8, EPSTI1, ERN2, ESR1, ESRP2, ETHE1, ETNK2, EVI2A, EVI2B, EVPL, EVPLL, EXOC4, EXTL3, EZH2, F2R, FAAH, FABP4, FABP5, FABP6, FAH, FAM110C, FAM111B, FAM117B, FAM135A, FAM13A, FAM162A, FAM171A1, FAM174B, FAM184A, FAM185A, FAM20A, FAM219A, FAM219B, FAM3B, FAM53B, FAM78A, FANCC, FANCF, FARP2, FARSA, FASTKD2, FAT1, FBL, FBN2, FBXL12, FBXL13, FBXL17, FBXL4, FBXO10, FBXO38, FCER1G, FCGR2A, FCGR2C, FCGR3A, FCGR3B, FEM1B, FEN1, FERMT1, FERMT3, FGD3, FGFR3, FGGY, FHOD3, FILIP1L, FKBP1B, FKBP5, FLI1, FLOT2, FLVCR2, FMNL1, FMNL2, FMNL3, FNBP1, FNDC4, FOSL2, FOXK1, FOXO1, FPR3, FREM2, FRMD4B, FRMD6, FRY, FSCN1, FSD1L, FSTL4, FUOM, FXYD3, FYB1, FYN, GAB2, GAB3, GADD45A, GADD45B, GALNT13, GALNT6, GAPDH, GAREM1, GAS6, GATA3, GBP1, GBP4, GBP5, GBP7, GCA, GCKR, GCNT2, GDPD2, GEM, GGH, GHITM, GID8, GIMAP4, GIMAP7, GIMAP8, GIPC1, GJB3, GJB4, GJB5, GJC1, GK, GKAP1, GKN1, GLI3, GLIPR2, GLIS3, GLRX3, GLTP, GMPR, GMPR2, GNA14, GNA15, GNAI1, GNAQ, GNB4, GNE, GNG2, GOLM1, GOT2, GPC1, GPD2, GPN2, GPR108, GPR171, GPR174, GPR183, GPR65, GPR82, GPRC5C, GPX2, GPX8, GRHL2, GSDME, GSN, GSTP1, GSTZ1, GTF3C3, GTPBP8, GUCY1A1, GUCY1B1, GYPC, GYS1, GZMA, GZMB, GZMK, HABP4, HARS2, HAS3, HASPIN, HAVCR2, HCK, HDAC1, HDHD5, HELB, HELZ2, HERC5, HERC6, HES1, HFE, HGF, HHAT, HIBCH, HIF1AN, HIGD2A, HIPK2, HIVEP1, HIVEP2, HK1, HLA-A, HLA-B, HLA-C, HLA-DMA, HLA-DMB, HLA-DOA, HLA-DPA1, HLA-DPB1, HLA-DQA2, HLA-DQB1, HLA-DRA, HLA-DRB1, HLA-DRB3, HLA-DRB4, HLA-DRB5, HLA-E, HLA-F, HLA-G, HMG20A, HMGCS1, HMOX1, HNMT, HNRNPA0, HNRNPA1L2, HOMER2, HOOK2, HOXA1, HOXA5, HS6ST2, HSD17B2, HSPA13, HSPB1, HTR1F, HUNK, IAH1, ICAM1, ICE2, ICOS, ID1, ID3, IDO1, IFI27, IFI27L1, IFI30, IFI35, IFI44, IFI44L, IFI6, IFIH1, IFIT1, IFIT2, IFIT3, IFIT5, IFITM1, IFITM2, IFITM3, IFNG, IFT122, IFT140, IGBP1, IGF1R, IGFBP2, IGFBP4, IGSF6, IKZF1, IKZF5, IL10RA, IL17RD, IL18R1, IL18RAP, IL1R1, IL1RN, IL20RA, IL2RA, IL2RB, IL2RG, IL32, IL33R, IL3RA, IL4I1, IL6ST, IL7R, ILF3, IMP3, IMPDH2, INA, ING5, INKA1, INO80, INO80C, INO80D, INPP5A, INSIG1, INTS6, IPO5, IQGAP2, IRAG2, IRF1, IRF4, IRF6, IRF8, IRS1, ITGA3, ITGA4, ITGA6, ITGA9, ITGAL, ITGAM, ITGAX, ITGB2, ITGB4, ITGB6, ITK, ITM2A, ITPKC, ITPRIPL2, IVD, IVL, JADE1, JAK3, JCAD, JCHAIN, JUNB, JUP, KALRN, KAT5, KAT6B, KATNAL1, KBTBD6, KBTBD7, KCNA3, KCNAB2, KCND3, KCNG1, KCNH4, KCNK5, KCNMA1, KCNN4, KCTD11, KDM3B, KDM4A, KDM5B, KEAP1, KHNYN, KIAA0040, KIAA0586, KIF24, KIF27, KIFAP3, KITLG, KL, KLF11, KLF3, KLF5, KLHDC10, KLHL2, KLHL24, KLHL27, KLHL28, KLHL29, KLHL36, KLHL5, KLRD1, KMO, KMT2E, KREMEN1, KRT10, KRT14, KRT17, KRT19, KRT7, KRTAP5-1, KRTAP5-10, KRTAP5-11, KRTAP5-6, KRTAP5-7, KRTAP5-8, KRTAP5-9, L3MBTL4, LACTB2, LAD1, LAMB2, LAMP3, LAP3, LAX1, LCN2, LCP1, LCP2, LDB1, LDHB, LEO1, LETMD1, LGALS8, LGMN, LGR5, LHPP, LIAS, LIFR, LILRB2, LILRB4, LIMS1, LMBRD1, LNPEP, LNX1, LNX2, LONP2, LOXL1, LPAR1, LPCAT4, LPIN1, LPIN2, LPIN3, LPP, LRIG2, LRRC28, LRRC41, LRRC47, LRRC58, LRRC63, LRRCC1, LRRFIP2, LRRIQ1, LRRK2, LY96, LYN, LYPD3, LYPLA2, LYRM7, LYZ, MADD, MAK, MAML3, MAN1A1, MAN2C1, MANEA, MANSC1, MAP3K14, MAP7, MAPK1, MAPK13, MAPK6, MARK4, MARS2, MARVELD1, MAST2, MAST4, MATCAP1, MATCAP2, MAU2, MBD1, MBD2, MBNL2, MBOAT7, MBTPS1, MCAT, MCC, MCFD2, MCL1, MCOLN2, MCRS1, MCUB, MDH1B, ME1, MEAK7, MECOM, MED15, MED18, MED22, MED28, MEF2C, MEIS1, MELK, MET, METAP1, METTL17, METTL8, MFAP3L, MGA, MGAT4A, MGP, MGST2, MIA2, MICAL2, MICALL1, MICU3, MIEF1, MIF, MINK1, MKNK2, MKRN1, MLLT10, MLYCD, MMADHC, MMD, MMP14, MMP3, MMP7, MMP9, MMS19, MNDA, MNS1, MNT, MOB3C, MOCOS, MORN2, MOXD1, MPEG1, MPP1, MPZL2, MR1, MRAS, MRC1, MRI1, MRPL4, MRPL43, MRPS27, MRPS31, MS4A1, MS4A6A, MSH2, MSH3, MSH6, MSI1, MSI2, MSMB, MSN, MSR1, MST1R, MT1A, MT1G, MT1H, MT2A, MTA2, MTCL1, MTFMT, MTHFD2, MTIF3, MTRF1, MTSS2, MTX2, MUC1, MUC4, MX1, MXI1, MYADM, MYBL1, MYBL2, MYC, MYNN, MYO1F, MYO5A, MYO5C, NACA, NACA2, NADSYN1, NAPEPLD, NAT10, NCEH1, NCF1, NCF2, NCKAP1L, NCOA3, NCOA4, NDFIP2, NDRG4, NDUFA10, NDUFAF1, NDUFB5, NDUFS1, NECTIN1, NEK10, NEK6, NES, NEU1, NEURL1B, NFATC2, NFIB, NFKBIZ, NGRN, NHEJ1, NIP7, NIPAL2, NIPAL3, NKAIN2, NKG7, NLRC5, NMI, NOA1, NOB1, NOCT, NOL12, NOLC1, NONO, NOP14, NOSTRIN, NOTCH3, NOX1, NPAS2, NPHP1, NPNT, NPY1R, NQO2, NR4A3, NRCAM, NRG1, NRIP1, NRP1, NRP2, NSA2, NSG1, NSUN4, NSUN6, NT5C2, NT5DC3, NUCB2, NUDT6, NUP210, OASL, OGA, OGFRL1, OLA1, OMA1, OR13A1, ORAI3, OSMR, OVOL1, OXA1L, OXCT1, P2RX4, P2RX7, P2RY10, P2RY6, P4HA1, PABPC1, PABPC4, PAN3, PARD3, PARD3B, PARD6G, PARP10, PARP12, PARP14, PARP4, PARP9, PATJ, PBX2, PCBD1, PCMTD2, PDCD11, PDCD1LG2, PDCD7, PDE4B, PDE4D, PDE5A, PDGFC, PDIA5, PDLIM1, PDZK1IP1, PDZRN3, PEA15, PECR, PERP, PEX16, PFDN5, PGAM1, PGAM4, PGAP1, PGAP4, PGBD1, PGBD2, PGBD4, PGLS, PGM2L1, PHACTR1, PHACTR2, PHB2, PHF19, PHLDB2, PHLPP1, PIGA, PIGB, PIGR, PIGX, PIH1D2, PIK3AP1, PIK3CG, PIK3R2, PIK3R5, PILRA, PIP4K2A, PIP5K1B, PJA1, PKHD1, PKIG, PKM, PKN1, PLA1A, PLA2G2A, PLA2G7, PLAAT4, PLAGL1, PLB1, PLBD1, PLCB3, PLCD3, PLCH1, PLCH2, PLCXD2, PLEK, PLEK2, PLEKHA1, PLEKHA7, PLEKHG3, PLEKHG4B, PLEKHG7, PLEKHH1, PLEKHN1, PLEKHS1, PLSCR1, PLSCR3, PLSCR4, PLXNA2, PLXNC1, PLXND1, PMP22, PMPCB, PNMA1, PNRC1, PODXL, POFUT4, POGLUT1, POLA2, POLR1B, POLR1D, POLR1H, POMGNT1, POMT2, POPDC1, POPDC3, PPARGC1B, PPDPF, PPFIBP2, PPIF, PPIP5K1, PPM1K, PPM1N, PPP1R12B, PPP1R13L, PPP1R14D, PPP1R16B, PPP1R37, PPP1R7, PPP2R1A, PPP2R2D, PPP3CC, PPP6R2, PPRC1, PRDM2, PRDM4, PRDX4, PREP, PRF1, PRICKLE3, PRKAR2B, PRKCSH, PRKCZ, PRLR, PRMT1, PROCR, PROM1, PROM2, PRPF6, PRR15L, PRRG1, PRTFDC1, PRTG, PRXL2A, PRXL2C, PSD3, PSD4, PSMB8, PSMB9, PSMG1, PTGDS, PTK2, PTK6, PTK7, PTN, PTPN13, PTPN22, PTPN9, PTPRC, PTPRJ, PTPRR, PTPRU, PXN, PYGL, PYGO1, PYHIN1, PYM1, QKI, R3HDM4, RAB11A, RAB11B, RAB11FIP2, RAB25, RAB38, RAB39A, RAB42, RABGGTA, RABL3, RAD51B, RAET1E, RAI1, RALBP1, RANBP3, RANGAP1, RAPGEF1, RAPGEFL1, RAPH1, RARRES1, RARS2, RASAL2, RASGEF1B, RASGRF2, RASGRP1, RASL11A, RASL11B, RASSF2, RASSF4, RASSF6, RBFOX2, RBL1, RBL2, RBM23, RBM3, RBPMS2, RCAN1, RDM1, RECK, RECQL4, RELL1, REPS1, RFC4, RFK, RFX7, RGS1, RGS6, RHBDD1, RHOH, RIGI, RIMKLB, RIN2, RIOK3, RIPK4, RIPOR2, RLN2, RMI1, RMND1, RNASE2, RNASE6, RNF11, RNF111, RNF126, RNF128, RNF13, RNF130, RNF14, RNF152, RNF157, RNF213, RNF6, RORA, RPAP1, RPL10A, RPL11, RPL12, RPL14, RPL15, RPL18, RPL18A, RPL19, RPL22, RPL23, RPL24, RPL28, RPL31, RPL34, RPL35A, RPL36, RPL36AL, RPL37A, RPL41, RPL6, RPL7, RPL8, RPL9, RPLP0, RPLP1, RPRD1A, RPS10, RPS11, RPS12, RPS14, RPS15, RPS15A, RPS16, RPS19, RPS19BP1, RPS21, RPS23, RPS25, RPS28, RPS29, RPS3, RPS4X, RPS5, RPS9, RRAGB, RRAGD, RRBP1, RRM2, RSAD2, RSBN1, RSL1D1, RTN2, RTN3, RUSC2, RYK, S100A11, S100A4, S100A8, S100A9, S1PR1, S1PR3, S1PR5, SACK1B, SACK1C, SACK1F, SACK1H, SAMD9L, SAMHD1, SAMSN1, SASH1, SASH3, SAT1, SCAMP1, SCAND3, SCIMP, SCIN, SCML1, SDC1, SDCBP, SDR42E1, SEC11A, SEC22C, SEC23IP, SEC24B, SECTM1, SELE, SELL, SELPLG, SEMA3F, SEMA4B, SEMA6A, SEPTIN10, SEPTIN3, SEPTIN6, SERINC2, SERPINB5, SERPINB8, SERPINB9, SERPING1, SETX, SF3A1, SFXN3, SGCB, SGF29, SGIP1, SGTB, SH2B3, SH2D3A, SH2D4A, SH3BP1, SH3D19, SH3KBP1, SH3PXD2A, SHH, SHISA9, SHROOM2, SHROOM3, SHTN1, SIGLEC15, SIGLEC9, SIM2, SIN3A, SLA, SLAMF1, SLAMF6, SLAMF8, SLC12A8, SLC13A4, SLC14A1, SLC15A3, SLC16A10, SLC16A9, SLC1A3, SLC1A4, SLC1A5, SLC20A1, SLC24A1, SLC25A25, SLC25A3, SLC25A35, SLC25A5, SLC25A6, SLC28A3, SLC2A1, SLC2A10, SLC2A13, SLC2A14, SLC2A3, SLC2A9, SLC30A4, SLC31A2, SLC36A4, SLC37A2, SLC38A11, SLC38A2, SLC39A8, SLC41A2, SLC43A3, SLC44A3, SLC4A4, SLC61A1, SLC6A8, SLC7A2, SLC7A4, SLC7A7, SLC8A1, SLC9A1, SLCO4C1, SLFN11, SLFN12L, SLFN13, SLIT3, SLITRK6, SLK, SMAD2, SMAD3, SMAD5, SMAD6, SMAD7, SMAD9, SMARCA4, SMARCB1, SMC6, SMIM15, SMIM7, SMNDC1, SMS, SNAI2, SNCG, SNRK, SNTB1, SNU13, SNX1, SNX10, SNX14, SNX24, SNX33, SNX7, SNX8, SOAT1, SOCS3, SORL1, SOWAHC, SOX15, SOX9, SP1, SPAG16, SPAG17, SPEF2, SPG11, SPG7, SPI1, SPIN4, SPINK7, SPNS2, SPOCD1, SPOCK3, SPPL3, SPRED2, SPRY2, SPRYD3, SQOR, SREK1IP1, SRGN, SRPK2, SRPX2, SRSF3, SRSF8, SSH3, ST13, ST3GAL2, ST3GAL4, ST3GAL5, ST6GAL1, ST8SIA4, STAM2, STAP1, STARD9, STAT1, STAT4, STAT6, STEAP3, STEAP4, STK24, STK32A, STN1, STON2, STRADB, STRIP1, STS, STX11, STX2, STX6, STXBP2, SULT1A1, SWAP70, SWSAP1, SYDE2, SYK, SYNE2, SYNE3, SYPL1, SYT11, SYTL1, SYTL3, TACC2, TACC3, TAF1, TAGAP, TANGO6, TAP1, TAP2, TARP, TBC1D22A, TBC1D8, TBCEL, TBX1, TBX3, TCEAL1, TCEAL8, TCF12, TCF19, TCF20, TCF4, TCP11L1, TCP11L2, TDRD7, TDRKH, TEAD2, TEAD3, TENT5C, TERF2IP, TESC, TESK2, TEX30, TFB1M, TFCP2, TFEC, TGFB1, TGM2, THAP4, THBD, THEMIS, THEMIS2, THG1L, TIAM1, TIMP3, TINAGL1, TLE1, TLE5, TLR6, TLR7, TLR8, TM4SF1, TMBIM1, TMBIM6, TMC4, TMC5, TMC7, TMCC3, TMCO6, TMEM102, TMEM106A, TMEM131L, TMEM150C, TMEM154, TMEM156, TMEM168, TMEM170B, TMEM176B, TMEM216, TMEM38B, TMEM51, TMEM54, TMEM63B, TMEM64, TMEM69, TMEM9B, TMPRSS4, TMT1A, TNC, TNFAIP3, TNFRSF11A, TNFRSF9, TNFSF13B, TNIP3, TNKS2, TNRC6B, TNS4, TOB2, TOLLIP, TOMM20, TOMM22, TOP1MT, TOX, TOX4, TP53BP1, TP53RK, TP63, TPGS2, TPRG1L, TPT1, TRAF3IP3, TRANK1, TRAPPC1, TRAT1, TRERF1, TRIM2, TRIM29, TRIM4, TRIM6, TRIM8, TRIOBP, TRIP10, TRMT1, TRMT5, TRNP1, TRPC1, TSKU, TSLIG3B, TSPAN14, TSPAN2, TSPAN31, TSPYL1, TSSK1B, TTC22, TTC5, TTC7A, TTLL12, TTLL7, TTN, TTPA, TUBA4A, TUBB2A, TUBGCP2, TULP4, TWSG1, TXN2, TXNDC12, TXNIP, TXNRD1, TYMP, TYROBP, TYSND1, TYW5, UAP1, UBA52, UBAC1, UBD, UBE2E2, UBE2I, UBE2L3, UBE2L6, UBE3A, UBL7, UBN2, UBXN6, UCK1, UNC45A, UNC5B, UPP1, UQCRC2, UQCRHL, USP13, USP18, USP22, USP3, USP40, USP8, UST, VAMP3, VASH1, VASN, VASP, VAV2, VDAC2, VEPH1, VIM, VMA22, VNN2, VPS35, VPS36, VPS4B, VPS51, VSIG2, VTA1, VTI1B, VWA8, WARS1, WARS2, WASF2, WASL, WBP4, WDFY2, WDR55, WDR59, WDR72, WDR77, WDR83OS, WDR91, WEE1, WIF1, WIPF1, WNT7B, WSB2, WSCD2, WWTR1, XAF1, XRCC5, XRCC6, YBX3, YIPF5, YJU2, ZBED4, ZBED5, ZBED8L, ZBP1, ZBTB1, ZBTB2, ZBTB7C, ZC3H7B, ZC4H2, ZDHHC14, ZDHHC16, ZDHHC7, ZFHX3, ZFYVE21, ZFYVE9, ZKSCAN1, ZMAT1, ZMIZ1, ZMYM2, ZMYND8, ZNF121, ZNF124, ZNF134, ZNF16, ZNF160, ZNF20, ZNF211, ZNF219, ZNF223, ZNF317, ZNF33A, ZNF33B, ZNF367, ZNF385A, ZNF397, ZNF426, ZNF430, ZNF440, ZNF490, ZNF518A, ZNF558, ZNF561, ZNF562, ZNF564, ZNF57, ZNF581, ZNF608, ZNF616, ZNF618, ZNF627, ZNF655, ZNF699, ZNF770, ZNF774, ZNF780A, ZNF790, ZNF792, ZNF846

Column: mmc5.xlsx-S8F-Gene_symbol
Genes (536): ABCD3, ABCF1, ACOT13, ACTL6A, ACTR5, AHCYL1, AHSP, AK2, AKAP1, AKR1B1, AKR7A2, ALG6, ALYREF, AMPD2, ANLN, ANOS1, AP2S1, APOBEC3B, APOO, ARHGAP11A, ARMC1, ASF1B, ASPM, ATAD2, ATAD3A, ATAD3C, ATAD5, AUNIP, AURKA, AZIN1, BABAM1, BATF, BCAS2, BIRC5, BLM, BOLA3, BRCA1, BRCA2, BRI3BP, BUB1, BYSL, CARD16, CASP1, CASP4, CAST, CCDC134, CCDC138, CCDC167, CCDC18, CCDC77, CCNA2, CCNB1, CCNB2, CCNE1, CCNE2, CDC20, CDC25B, CDC25C, CDC45, CDC6, CDC7, CDCA2, CDCA3, CDCA8, CDK1, CDK16, CDK2, CDK4, CDK5RAP1, CDKN3, CEBPG, CENPE, CENPF, CENPI, CENPN, CENPO, CENPQ, CENPU, CENPW, CEP250, CEP55, CEP76, CEP85, CHAF1A, CHAF1B, CIAO2B, CIP2A, CKAP2, CKAP2L, CKS1B, CKS2, CLPP, CLSPN, CMC2, CMSS1, CNDP2, COLGALT1, COPB2, COPG1, COQ5, CPNE3, CSE1L, CTDSP1, CTNNBL1, CTSS, DBI, DDX27, DDX49, DEPDC1, DHX15, DIAPH3, DLGAP5, DNA2, DNAJB1, DNAJC11, DNAJC8, DNTTIP1, DONSON, DPM1, DSCC1, DSN1, DTL, DUOXA1, EBNA1BP2, ECT2, EIF2B3, EIF2S2, EIF4A3, ELAVL1, ENO1, EPCAM, ERAL1, ERAP1, ERI3, ESCO2, ESPL1, EVC2, EXO1, EXOSC5, EXOSC9, FANCA, FANCB, FANCD2, FANCI, FARSA, FBLN1, FEN1, FGFR3, FIGNL1, FOXM1, GCLM, GCSH, GGCT, GGH, GIMAP2, GINS1, GINS2, GINS4, GLA, GMNN, GMPS, GNAI3, GNL2, GPN3, GPRASP1, GPSM2, GPX4, GRIN2D, GSK3A, GSPT2, GSS, GSTCD, GTF3A, GTPBP4, GTSE1, H1-2, H1-3, H1-4, H2AC12, H2AC21, H2AX, H2AZ1, H2BC11, H2BC12, H2BC17, H2BC5, H2BC9, H4C3, HAUS8, HCAR1, HDAC1, HDGF, HMGB2, HMGB3, HNRNPM, IFFO2, IL32, ILF3, IMMT, IMPA2, INCENP, IQGAP3, IRS1, JADE3, KDELR1, KDELR3, KDM1A, KDM1B, KHDRBS1, KIF11, KIF14, KIF15, KIF18A, KIF20A, KIF23, KIF2C, KIF4A, KIFC1, KLF12, KLHDC1, KLHDC3, KNL1, KNSTRN, KPNA2, LIG1, LIN7A, LIN9, LMNB1, LMNB2, LONP1, LPA, LRRC59, LSM14A, LSM2, LSM4, LSP1, MAD2L1, MAGOH, MAGOHB, MAN1C1, MAN2C1, MAPRE1, MASTL, MCM10, MCM2, MCM3, MCM4, MCM5, MCM6, MCM7, MCM8, MDC1, MED8, MELK, MIF, MIS18A, MIX23, MLF1, MNS1, MORN2, MPHOSPH9, MRPL14, MRPL3, MRPL37, MRPL4, MRPL47, MRPS12, MRPS18A, MRPS23, MRPS35, MRS2, MRTO4, MSH2, MTBP, MTFR1, MTFR2, MTHFD2, MYBL2, NAA20, NABP2, NADK2, NCAPD2, NCAPG, NCAPG2, NCAPH, NDC1, NDC80, NDUFA11, NDUFS6, NEDD9, NEK2, NELFCD, NETO2, NFS1, NME1, NOC2L, NOCT, NR2C2AP, NR3C1, NRG4, NSD2, NSDHL, NSFL1C, NSG1, NUDC, NUDT5, NUF2, NUP155, NUP37, NUP62, NUP93, NUSAP1, OIP5, ORC1, ORC6, OSBPL11, OTUD3, OXGR1, PA2G4, PAFAH1B3, PAICS, PAK1IP1, PARP15, PARPBP, PBK, PCNA, PDCD5, PDE3B, PDE4D, PDK3, PDRG1, PFDN6, PGM3, PHB1, PHGDH, PHKA1, PIGU, PKNOX1, PLK1, PLK4, PLOD1, POC1A, POLA2, POLDIP2, POLQ, POLR2G, POLR2K, POP4, PPAT, PPP5C, PRC1, PRDX1, PRDX2, PRDX4, PRELID3B, PRIM1, PRIM2, PRMT1, PRPF19, PRPF31, PRPF38A, PRR11, PSMA7, PSMB2, PSMC3IP, PSMC4, PSMD11, PSMD14, PSMD2, PSMD3, PSMD7, PSMD8, PTTG1, RACGAP1, RAD18, RAD23A, RAD51, RAD51AP1, RAD54L, RAE1, RAI2, RALBP1, RANBP1, RBBP7, RBL1, RCC2, RFC2, RFC3, RFC4, RFC5, RFWD3, RIDA, RIMKLA, RNASEH2A, RPA2, RPN1, RRM2, RRP1, RRP1B, RTF2, RUMY2, RUMY4, RUVBL1, RUVBL2, SACK1D, SAE1, SAMD9, SAMD9L, SASS6, SDHB, SEC13, SELENOI, SEMA5A, SEPHS1, SF3A3, SFN, SGK2, SGO1, SGO2, SGTA, SHCBP1, SIKE1, SKA3, SKP2, SLC25A17, SLC25A19, SLC25A33, SLC25A39, SLC27A2, SLC39A7, SLC46A1, SMAD3, SMC1B, SMS, SNRNP40, SNRPA, SNRPB2, SOS2, SP100, SPANXN1, SPC25, SPOCK2, SQLE, SRD5A1, SSX2IP, STIL, STRADB, SUV39H2, TACC3, TAF11, TAGLN2, TBC1D31, TCF19, TCIRG1, TDRKH, TECR, TENT2, TENT4A, TESK2, TEX30, TFG, TFRC, THOP1, TICRR, TIMCC, TIMELESS, TIMM44, TIMM50, TK1, TKT, TLCD4, TLR3, TMEM106C, TMEM147, TMEM160, TMEM39A, TMEM70, TNFRSF14, TNNT3, TOMM40, TOP1, TOP2A, TOPBP1, TPD52, TPK1, TPX2, TRAIP, TRIM28, TRIM33, TRIM8, TRIP13, TRMT6, TSEN54, TSHZ2, TSTD3P, TTC13, TTI1, TTK, TUBA1B, TUBA1C, TUBB, TUBB2A, TUBG1, TXNDC12, TYMS, U2AF2, UBA2, UBE2C, UBE2M, UBE2S, UBE2T, UBE2V2, UBL5, UHRF1, UMPS, VAV1, VRK1, VSIG2, WDHD1, WRNIP1, XPO5, XPOT, XRCC2, YARS1, YIF1B, ZCCHC17, ZMAT5, ZMYND8, ZNF146, ZNF516, ZNF695, ZNF706, ZNF724, ZNF850, ZWILCH, ZWINT

Column: mmc5.xlsx-S8G-Gene_symbol
Genes (1030): ABAT, ABCC4, ABCD2, ABHD2, ABHD5, ABI3BP, ABLIM1, ACOXL, ACSL4, ACVR2B, ADA, ADAM10, ADAM19, ADAP2, ADCY9, ADGRF4, ADPRH, AGMO, AGO4, AIF1, AIG1, ALDH1A1, ALDH3A2, ALKBH8, ALOX5, ALOX5AP, ANKRD36B, ANKZF1, ANP32A, ANPEP, ANXA1, ANXA11, ANXA6, AOAH, AP1G2, AP1M2, AP1S1, AP1S2, APBB1IP, APH1B, APOL6, ARAP3, ARHGAP15, ARHGAP24, ARHGAP25, ARHGAP29, ARHGAP32, ARHGEF10L, ARHGEF18, ARID4A, ARID5A, ARL6IP6, ARMC10, ARMCX6, ARPP19, ARRB2, ASAP1, ASB13, ATE1, ATL1, ATP8B1, ATP8B2, ATP8B4, ATXN7L1, AUNIP, AURKA, AVPR1A, AXL, B2M, BAHD1, BCAM, BCAS1, BCKDHB, BCL2A1, BHLHE41, BIN2, BIRC3, BIRC5, BMAL2, BMP2, BRAF, BTBD10, BTBD16, BTBD9, BTF3, BTG2, BTK, BTLA, C1QA, C1QB, C1QC, C1R, C1S, C3AR1, CAMTA2, CAPN1, CAPNS2, CARD11, CARD16, CAST, CBLB, CBR4, CCDC152, CCDC167, CCDC71, CCL13, CCL18, CCL2, CCL24, CCL5, CCL8, CCN4, CCNB1IP1, CCND1, CCNDBP1, CCNG1, CCSER1, CD109, CD14, CD163, CD180, CD2, CD226, CD274, CD300A, CD38, CD47, CD48, CD53, CD69, CD74, CD80, CD84, CD86, CDC25B, CDC50B, CDCA3, CDKL1, CDKN3, CEACAM6, CELF2, CENPE, CENPF, CENPN, CENPW, CEP128, CERS4, CERT1, CFB, CFI, CGAS, CHD3, CHI3L1, CHP1, CHST11, CHST15, CIITA, CIP2A, CIRBP, CLCN3, CLDN12, CLEC2B, CLEC4E, CLEC7A, CLIC4, CLK3, CLPX, CMC2, CMKLR1, CMSS1, CNKSR1, CNN3, CNPPD1, CNTNAP3, COL6A2, COPG2, COQ7, COX15, COX4I1, CPA3, CPNE8, CPVL, CRABP2, CRAMP1, CRCP, CRIPT, CRTAC1, CRYZL1, CSF1, CSF2RA, CSF2RB, CSNK1E, CST7, CTLA4, CTSE, CTSK, CTSL, CUEDC1, CUX1, CX3CL1, CXCL1, CXCL10, CXCL11, CXCL13, CXCL2, CXCL6, CXCL9, CXCR4, CYB5A, CYB5R1, CYBB, CYBRD1, CYLD, CYP20A1, CYP3A5, CYP4F22, CYRIA, CYTH4, CYTIP, DACH2, DALRD3, DDX60, DEFB113, DEGS1, DELE1, DENND11, DENND2D, DENND5B, DEPDC5, DGKA, DGKH, DHRS2, DLST, DNAJA4, DNAJC30, DNAJC4, DOCK1, DOCK10, DOCK11, DOCK2, DPP8, DUOXA1, DUSP2, EDNRB, EEF1A1, EEF1A2, EEF2, EGR1, EIF2A, EIF2D, EIF2S3, EIF3D, EIF3F, EIF3G, EIF3L, EIF4B, EIF4EBP2, EIF4ENIF1, ELAPOR2, ELF1, ELF4, ELMO1, ELOVL5, ENTPD1, ENTPD3, EPHB2, EPHX1, EPSTI1, ESRP2, ETV5, EVI2A, EVI2B, EVPL, EXOC4, EXOC6B, F2R, F2RL1, F3, F5, FABP5, FABP6, FAM117B, FAM149B1, FAM174B, FAM185A, FAM20C, FAM219B, FAM3B, FANCA, FARP2, FAS, FBXL17, FBXO38, FBXW4, FCER1G, FCGR2A, FCGR2C, FCGR3A, FCGR3B, FEN1, FERMT3, FGD6, FGFR3, FGGY, FGL2, FILIP1L, FKBP5, FLI1, FMNL1, FMNL2, FMNL3, FNBP1, FOSL2, FOXA1, FOXQ1, FPR3, FRMD4B, FYB1, FYN, GAB3, GALNT11, GALNT13, GALNT6, GAREM1, GATA3, GATAD1, GBP1, GBP4, GBP5, GBP7, GCNT2, GCSH, GDPD2, GEM, GIMAP4, GIMAP7, GIMAP8, GINS4, GKN1, GLIPR2, GMPR, GMPR2, GNAL, GNB4, GNG2, GPR171, GPR174, GPR183, GPR34, GPR65, GPR82, GPX8, GRAMD1B, GSDMC, GSN, GSTZ1, GTF2I, GTSE1, GUCY1B1, GULP1, GZMA, GZMB, H2AC13, HAVCR2, HCK, HDDC3, HDHD2, HEATR5B, HEMK2, HERC5, HERC6, HES1, HFE, HGF, HIF1AN, HLA-B, HLA-C, HLA-DMB, HLA-DOA, HLA-DPA1, HLA-DPB1, HLA-DQA2, HLA-DQB1, HLA-DRA, HLA-DRB1, HLA-DRB3, HLA-DRB4, HLA-F, HLA-G, HOMER2, HOMEZ, HSD17B8, ICA1, ICAM1, ICOS, ID3, IDO1, IDS, IFI27, IFI30, IFI35, IFI44, IFI44L, IFI6, IFIH1, IFIT1, IFIT2, IFIT3, IFIT5, IFITM1, IFITM2, IFITM3, IFNG, IFT122, IGBP1, IGF1, IGF1R, IGSF6, IKBIP, IKZF1, IKZF2, IKZF5, IL10, IL12RB2, IL18R1, IL27RA, IL2RA, IL2RB, IL2RG, IL4I1, IL6ST, IMP3, IMPDH2, ING3, ING5, INPP5A, INTS14, IQGAP2, IRAG2, IRF1, IRF8, IRS1, ISG15, ITGA4, ITGA9, ITGAL, ITGAM, ITGAX, ITGB2, IVD, JAK3, JUNB, KALRN, KAT5, KAT6B, KATNAL1, KBTBD12, KDM3B, KHNYN, KIF18A, KITLG, KLF3, KLF5, KLHL24, KLHL5, KLHL6, KLRD1, KLRF1, KRABD2, KRIT1, KRT23, KRTAP5-1, KRTAP5-10, KRTAP5-11, KRTAP5-7, KRTAP5-8, KRTAP5-9, KRTCAP3, KSR1, LAD1, LAMP3, LAP3, LCMT1, LCP2, LDAF1, LDB1, LETMD1, LGMN, LGR5, LIAS, LIFR, LILRB2, LILRB4, LIMD1, LMBRD1, LNX1, LNX2, LPCAT4, LPIN1, LRRC41, LRRC49, LRRK2, LY96, LYN, LYZ, MAD2L2, MAML3, MAN2C1, MAP2K5, MAP3K20, MAP4K5, MAP7, MAP7D3, MAPK13, MAST2, MAST4, MATCAP2, MBD1, MBNL3, MCL1, MCM10, MCUB, ME1, MEAK7, MECOM, MED28, MEF2C, MFAP3L, MGST2, MICU3, MILR1, MINDY2, MKRN1, MLF1, MLKL, MLLT10, MMD, MMS19, MNDA, MPEG1, MPHOSPH9, MPP1, MR1, MRC1, MRPL53, MS4A6A, MSH3, MSN, MSR1, MT1A, MT1G, MT1H, MTFMT, MTHFD2, MX1, MXI1, MYBL1, MYBL2, MYLK, MYNN, MYO10, MYO1F, NAALADL2, NACA, NADSYN1, NAPEPLD, NCF1, NCF2, NCKAP1L, NDC80, NDFIP1, NDFIP2, NDUFA10, NEDD4L, NEK6, NGRN, NHEJ1, NID2, NKAIN2, NLRC5, NMI, NOA1, NOCT, NPAS2, NPHP1, NR4A3, NRG1, NRP1, NSG1, NSUN4, NSUN6, NT5DC1, NT5DC3, NUCB2, OAF, OASL, OGA, OGFRL1, OSMR, OVOL1, P2RY13, P2RY14, P3H1, PABPC4, PACRG, PARP14, PARP4, PARP9, PATJ, PCBD1, PCMTD2, PDCD1LG2, PDCD7, PDE10A, PDE4B, PDE4D, PDGFC, PDZK1IP1, PDZRN3, PERP, PEX12, PFDN5, PGAP1, PGAP3, PGLS, PGM2L1, PGPEP1, PHF8, PHLPP1, PID1, PIGA, PIGB, PIK3AP1, PIK3CG, PIK3R3, PIP4K2A, PLA2G7, PLAAT4, PLAGL1, PLAT, PLBD1, PLCD3, PLCE1, PLCL1, PLEK, PLEKHA7, PLXNC1, PMP22, PMPCB, PNRC1, POC1A, POGLUT1, POLI, POLQ, POLR1D, POLR2A, POM121, POM121C, POMGNT1, PPDPF, PPFIBP2, PPIP5K1, PPM1K, PPM1N, PPP1R13L, PPP1R37, PPP2R2D, PRDM1, PRDX4, PRELID2, PREX1, PRF1, PRMT2, PRRX1, PRSS16, PRXL2C, PSD4, PSMB9, PSMG1, PTGR3, PTK6, PTPN22, PTPN9, PTPRC, PTPRJ, PTPRR, PTPRU, PYHIN1, RAB11A, RAB25, RABL3, RAI1, RAPGEFL1, RARRES1, RASGEF1B, RASGRF2, RASGRP1, RASSF2, RASSF4, RBL1, RBL2, RBM38, RBM48, RCAN1, RELL1, RETREG2, RFK, RGL1, RGL2, RGS1, RGS10, RGS18, RGS2, RHBDD1, RHOF, RIGI, RIOK3, RIPOR2, RNASE6, RNF111, RNF128, RNF14, RNF24, RNPEPL1, RPL10A, RPL11, RPL12, RPL14, RPL15, RPL18, RPL18A, RPL19, RPL22, RPL23, RPL24, RPL26, RPL28, RPL29, RPL31, RPL34, RPL36, RPL37A, RPL41, RPL6, RPL8, RPL9, RPLP0, RPLP1, RPS10, RPS12, RPS14, RPS15, RPS15A, RPS16, RPS23, RPS25, RPS28, RPS29, RPS3, RPS4X, RPS5, RPS6, RPS9, RPSA2, RRAGB, RRBP1, RSAD2, RSL1D1, RTKN2, RUNX2, S100A8, S100A9, SACK1D, SAMD9L, SAMHD1, SAMSN1, SASH3, SAT1, SATB1, SCAMP2, SDR42E1, SEC11A, SECTM1, SELL, SEPTIN10, SEPTIN6, SERPINA1, SERPINB13, SERPINB3, SERPINB9, SERPINF1, SERPING1, SETBP1, SETMAR, SFMBT2, SGIP1, SGMS2, SGO2, SGTB, SH2B3, SH2D4A, SH3D19, SH3KBP1, SH3YL1, SHCBP1, SHROOM3, SIN3A, SIRPA, SLA, SLAMF6, SLAMF8, SLC15A3, SLC16A1, SLC16A9, SLC1A3, SLC22A5, SLC24A1, SLC25A26, SLC25A6, SLC2A10, SLC30A4, SLC35A5, SLC36A4, SLC37A2, SLC38A2, SLC39A8, SLC41A2, SLC44A3, SLC7A7, SLC8A1, SLFN11, SLFN12L, SLITRK6, SLK, SMAD2, SMAD3, SMAD6, SMAD7, SMAD9, SMIM7, SMURF1, SNX1, SNX10, SNX14, SNX20, SNX33, SOCS3, SORL1, SOS2, SOX9, SPAG16, SPAG17, SPG11, SPON1, SPRED2, SPRYD3, SRGN, SRI, SRPK2, SRSF8, SSH3, ST13, ST3GAL2, ST3GAL4, ST3GAL5, ST6GAL1, ST8SIA4, STAP1, STAT1, STAT4, STAT6, STEAP4, STK24, STK3, STN1, STOM, STON2, STRADB, STX11, STX2, STXBP5, STYXL1, SUCNR1, SWAP70, SYNE2, SYPL1, SYT11, SYTL1, TACC3, TAGAP, TAP1, TAP2, TBX1, TBX3, TCAIM, TCEAL1, TCF4, TCP11L1, TEAD2, TESC, TEX30, TFCP2L1, TFEC, TGM2, THAP4, THEMIS2, THG1L, THRB, TLE5, TLR1, TLR6, TLR7, TLR8, TM2D1, TM2D3, TM4SF1, TMC4, TMC7, TMCC3, TMCO6, TMEM120A, TMEM131L, TMEM132A, TMEM154, TMEM167B, TMEM176B, TMEM216, TMEM218, TMEM219, TMEM54, TMEM9B, TMTC4, TNC, TNFRSF9, TNFSF13B, TNKS2, TNS4, TOB2, TOLLIP, TOM1L2, TP53BP1, TP63, TPD52L1, TPK1, TPPP3, TPRG1L, TPX2, TRAK1, TRAPPC1, TRERF1, TRIM2, TRIM4, TRIM8, TRIP13, TRIP4, TRIP6, TRPM7, TSPAN14, TSPAN31, TSPYL1, TVP23B, TXN2, TXNIP, TXNRD1, TYMP, TYROBP, UBA52, UBD, UBE2C, UBE2L6, UBE3A, UBL7, UBN2, UBXN6, UFL1, UNC5B, USP3, USP40, USP8, UXT, VIM, VIPR1, VSIG2, VWA8, WARS1, WARS2, WASL, WBP1, WDR83OS, WEE1, WIPF1, WNT7B, XAF1, YIF1B, YIPF3, YPEL3, ZBED8L, ZBTB4, ZBTB7C, ZFHX3, ZFYVE9, ZKSCAN1, ZMIZ1, ZMYND11, ZNF124, ZNF223, ZNF277, ZNF3, ZNF33A, ZNF33B, ZNF385A, ZNF394, ZNF398, ZNF430, ZNF440, ZNF490, ZNF506, ZNF558, ZNF561, ZNF562, ZNF592, ZNF624, ZNF626, ZNF655, ZNF763, ZNF766, ZNF792, ZNF800, ZNF852, ZNF91
